Paper: PMC11139643
Source: Rummagene, which extracts columns of genes from supplementary tables. Genes are given as human symbols even where the study used another organism, and not in the table's order.

Column: 41586_2024_7121_MOESM5_ESM.xlsx-Fig_2a-Gene_Name
Genes (270): A1BG A2M ABI3BP ADGRG6 ADIPOQ AFM AGT AHSG ALB ALCAM ALDOA ALDOB AMBP ANG ANPEP AOC3 APCS APOA2 APOB APOC2 APOC3 APOC4 APOD APOE APOH APP ATRN AZGP1 B2M B3GNT2 BCHE BLVRB BST1 BTD C1QA C1QC C1R C1S C2 C3 C4A C4B C4BPA C4BPB C5 C8A C8B C8G C9 CA1 CA2 CALR CAMP CD14 CD163 CD44 CD55 CD5L CD93 CDH1 CDH13 CDH2 CDH5 CFB CFD CFH CFHR5 CFI CFP CHL1 CLEC3B CLIC1 CLU CNDP1 CNTN1 COL18A1 COL6A3 COLEC10 COLEC11 COMP CP CPB2 CPN1 CPN2 CPQ CRP CRTAC1 CSF1R CST3 CTBS CTSD CTSZ DBH DPEP2 ECM1 ENG ENO1 ERAP1 F10 F11 F13A1 F13B F2 F5 F7 F9 FAH FBLN1 FCGBP FCGR2A FCGR3A FCN2 FCN3 FETUB FGA FLT4 FN1 FUCA2 GGH GLIPR2 GP1BA GP5 GPLD1 GPX3 GSN GSTO1 HABP2 HBA1 HBB HBD HGFAC HP HPR HPX HRG HSP90B1 HSPA5 HSPG2 HYOU1 ICAM1 ICAM2 ICOSLG IGF2 IGFALS IGFBP2 IGFBP3 IGFBP4 IGFBP6 IGFBP7 IL1RAP IL6ST ITGB1 ITIH1 ITIH2 ITIH3 ITIH4 JCHAIN LAMP1 LAMP2 LBP LCAT LCN2 LDHB LILRA3 LPA LRG1 LRP1 LTF LUM LYVE1 LYZ MAN1A1 MAN2A1 MARCO MASP2 MBL2 MCAM MGP MINPP1 MMP2 MMP9 MMRN2 MPO MSN MST1 NAGLU NCAM1 NCAM2 NID1 NRP1 OAF OGN OLFM1 ORM2 PCOLCE PCSK9 PEPD PF4 PFN1 PGK1 PGLYRP2 PI16 PKM PLA2G7 PLG PLTP PLXDC2 PLXNB1 PON1 POSTN PPBP PRDX2 PRDX6 PRG2 PRG4 PROC PROCR PROS1 PROZ PTGDS PTPRG PTPRJ PVR PZP QSOX1 RBP4 RELN RNASE1 S100A8 S100A9 SAA4 SELENBP1 SELENOP SELL SERPINA1 SERPINA10 SERPINA11 SERPINA3 SERPINA4 SERPINA5 SERPINA6 SERPINA7 SERPINC1 SERPIND1 SERPINF1 SERPINF2 SERPING1 SH3BGRL3 SHBG SLC3A2 SOD3 SPARC SPP2 SRGN TF TFRC TGFBI TGFBR3 TGOLN2 THBS1 TIMP1 TKT TNXB TTR TXN VASN VCAM1 VNN1 VTN VWF

Column: 41586_2024_7121_MOESM5_ESM.xlsx-Fig_2b-Unnamed_0
Genes (18): APOA2 APOC2 APOC4 APOE B2M CAMP CD163 CD44 CD5L CSF1R LCAT LCN2 LTF LYZ MARCO MPO SELL VCAM1
